Paper: PMC4667504
Source: Rummagene, which extracts columns of genes from supplementary tables. Genes are given as human symbols even where the study used another organism, and not in the table's order.

Column: 12867_2015_Article_49.nxml--Gene_symbol
Caption: more comprehensive understanding of Esrrb-regulated genes and characterize Esrrb’s potential ligand dependent activity, control DU145-pc**3**  DY131 altered mRNAs when Esrrb is expressedMTRNR2L8MTRNR2L10SNHG5RPS29SEC61GRPL36ARPL12TMEM212ESRGNEDD8-MDP1FOSSLIRPMTRNR2L1LGALS3SYTL1CLIC3WISP2ABCD3TNNT1RPL31ASS1EGR1PSMA1MRPL4ACPIUSMG5CRIP1STAT4NDUFA11SCFD1CYBANAPSARPL13AP5RPL9TCTEX1D2MKNK2RPL18MUC1SEPP1PDE9ASEMA6BRPS15ACNTN1CA11TXNLOC728730GSTM1MACROD1CBLCSUCLG2PDCD4NDUFB2C4orf48PIR-FIGFDHRS3RPL38COX17NFE2RAB26NAPRT1CDK5NUCB2CEBPDDYNC2LI1RPL34SNRPFBCKDHBANXA1RARS2CYP4F11SPC24PTP4A3LOC728190PSME1POLE2NSMCE4AFRA10AC1RPS12MTRNR2L2TYMPRPL11CCDC152MXD3IL17RCGRB7LOC441454PCCAACBD4APLP1QARSSTX8TM2D1C17orf61LOC100507156KCNAB2CERS4C18orf8NOTCH3LHPPGNG7RTN2SEMA3BIL6LOC644961JPXCHCHD6PNPLA6FBLN1SIDT2DEPTORZNF826PTTC39ATM7SF2ELMO3OOEPDNAJC17TCEA2SLC22A18ALDH3B1LOC100130872ETFATHYN1AKR1C3MT1FPIP5KL1ATP5DTMEM120AOSBPL5TENC1EPHX2WDR83RUVBL2KAZALD1RPA3NOXA1TMEM110-MUSTN1CACNA2D2DICER1-AS1ABHD14A-ACY1GRAMD2PPIHSTXBP2C10orf10PLA2G6CHEK2SPAG4COG6TBC1D17IFT52GARNL3DLSTACSF2RYR1LOC100134713P2RY6RARRES3C11orf80ELF3ADCK4GLB1LLPPR3CDK7SLC6A3ADAM22EIF3KS100A4ANXA6IFT140PDIA5FADS3KCNK15FKBP10ACSS2GSTA4KCNMB4RPLP2UROSIFT27TRAPPC9ADAMTSL4EIF3EACY1MT1XLOC643406FBXO36PACSIN1NIT2FUZRPL37ALDH4A1PDCD5MFSD3EML3PSMA3TRPT1ALDH6A1LOC283038BDH2SDHBARHGEF25CYS1C8orf45GLTSCR2JMJD8ANKRD24SNURFSNRPNRCN3LACTB2HSF4ENDOVCPT1CITFG1IL11RAFRG1CCDC104CERS1GDF1USP4PLCD1PBXIP1NDUFC1CEP70MFSD4ARPC4-TTLL3XRCC1CLDN4VWA5APCMMP11C9orf84SLC37A2SUPT3HSLC44A3UNC93B1SLC38A6NDUFA1TMEM205ZCRB1BRSK1HDAC5RNASEH2BCLASRPCAMK1C11orf10PRKCSHPMF1-BGLAPNFASCLTBP4LAMA5LRSAM1CTSHHEXBMGST2FAHPEX7C5ACADSIFT43JAK3MRPL39SLC43A1EFEMP2SSBP4IMMP1LGPR108WDR54ARHGAP8RPL35AGBP2TECRAUHPRR5-ARHGAP8LINC00263PDLIM2RASA2PTPN6PARLCERCAMRPL37AARRDC3NAE1MYZAPFBXO2C1QL1FDPSFER1L4TMEM8BTHOC6DMPKRNF181GUK1GHDCGRAMD1ASYTL2LEPRFLJ22184EXOSC9MMABKRT86ABHD1HOOK2PCSK4TMC6GDPD1LRRC23PIONBCL7CYPEL3RAD51BANXA4B4GALNT4COX7BPRKCZRAB4BC4orf34STXIOCRELD2ATP5EESDMIA-RAB4BNDUFA13SNX14MRPL13PTPRHBBS5LMBRD1IQCHLMTK3MIR497HGC6orf70FGGYUNC5CLDUTP2RX4HHIPL2COX5ACKLFCRYZL1GSTM4DNAH14TCTN1CBX3P2PTH1RSEMA6CPIRDRAP1SCP2GMDSFRG1BDECR1CTAGE5NPM3AASSZC3H6C6orf203ADAMTS13UBXN11C10orf54LSSKLC4ITGB3BPTKTL1C10orf55CRELD1ADSSL1ALKBH7AIFM3LLGL2SLC27A1ZBTB8OSANKRD13DC6orf57GCATTEX9MAP2K5SLC27A2LTBP3LOC100287559IFITM10CRYL1USH1CZC3H12DERI2TBX6WBSCR22GNB2L1LOC100131089EGFL7PIM3NUCB1FDXREMID1PIBF1HIBCHRPS7BIKTCP11L2TSNAX-DISC1OMA1LOC100506990TSTD1KISS1RBCKDHAB9D1ZNF695TMEM63BMOSPD3RNASE4UGGT2SEMA3FRPS24DAKLOC100130691CTU2PLD3RHOVCHPT1ACSM3RPS25OASLRPLP1C19orf79IL20RBCACNG6TBCEFBXO16LOC100505549LOC100507218TLR5EML2NPM1GAANKD2CRIP2LOC100132891ALG5PXKADAGALEPHGDHCREG2MSLNGDPD5ITGA7LIG1LRTOMTC17orf49HMGN5LOC100505624CATSPER1TLE2CES3TTC35C6orf72RPS19EVI5LLOC81691PLEKHH3LOC100507501SLC25A5-AS1RPS8PPP1R7MAGED2CSTF3LINC00467MAD2L2PCCBSEZ6L2FKBP2DOCK6WIPI1ECH1OCEL1ZNF385CATP8B3PAFAH1B2TM4SF19-TCTEX1DSRPXSLC39A11TMEM41BPADI2STX4MAP4K2PXMP4TCIRG1SERPING1IFI35DPY19L1P1MAN2B1FAF1ZDHHC1NAAAEF [...]
Genes (998): IL11RA PHYKPL H4C8 TUBB SUSD2 ZNF782 STAT4 PTGES FOS CREG2 BCKDHB SREBF1 TARS2 CUEDC2 PRIM1 ERP44 BACC1 ERMARD TM2D1 PLCL2 STXBP2 IL17RC TLL2 NKD2 CES3 SEMA4G FKBP2 SNX14 SLC38A6 CCDC39 PADI2 CCDC88B DLST NBPF1 FAM111B COQ8B TRMT11 ZNF33A RPS12 LAMA5 PRSS22 ZNF655 C3orf52 TJP2 PRG4 PIP5KL1 METTL27 SRP54 RPL24 KYAT3 MAGED2 IRGQ ADAMTS6 GSTA4 ARPC4-TTLL3 EGFL7 KLHL21 LCAT RPH3AL JUNB TLDC2 HSCB RPS25 HOXB5 EFNB2 SLC35F3 USH1G HEXB RPS24 POU2AF3 DNAJC4 GARNL3 KCNAB2 ARHGEF7 EFCAB11 EMID1 RBP1 RPL34 RNASEH2B RPLP1 CERS1 ZBTB2 SPHK1 TKFC SHF DNAH14 CA11 PSMA3 ADAMTS13 PKN3 MED30 EGR1 TRAM1 KCTD19 PNN NFKBID GSTM4 CDKL1 DENND1A P2RY6 MAD2L2 SLC44A2 ERGIC3 ZC3H12D EBF4 PTMS CSKMT ATP5MK COPG2 CHRM3 CDKN1C TNNT1 PLD1 MMP11 ANKRD24 CDK5 ETHE1 MVB12A TSPAN1 LSS MUC1 BUD23 UQCRC1 ZNF239 SLC27A1 IQCH SURF1 RPN2 IRF6 TUBA4A ZNF114 PTPRE CALB2 EIF3E CREB5 ZNF799 CKLF-CMTM1 SLIRP CPT1C TARDBP JAK3 FMO5 PLGRKT ASNS PKN1 UNC5CL FBXO2 BCAS3 PSMA5 BIN1 FBXW9 ATG16L2 WIPI1 ENTPD7 COX7B PFDN5 ACSS2 LRRC23 SMARCD3 CHEK2 ZNF33B RABGGTA KISS1R DPY19L2 TBCA TSTD1 PREX1 PPIH CACNG6 NPTX2 FAM171A2 IFT43 C1S MAMLD1 C5 SEMA6C TEKTIP1 ETS1 IL16 PEX7 PRKCZ GINM1 PARL RRS1 IFI35 TMPPE IQGAP2 SEZ6L2 RPL18 COPE RAB4B SCP2 ODF2L FBXO16 TTC39A SLAMF7 TMEM141 FGGY NDUFA2 MDP1 CRYL1 RAP1GAP OPHN1 RPS16 DYNC2LI1 CLDN15 PYROXD2 CDC42EP2 CAT KAZALD1 ALDH6A1 ADAM22 CLDN1 ZNF695 EVI5L IL20RB TXNIP SHOC1 S100A4 COQ6 ALDH3B1 EIF4EBP3 GPHRA NIT2 ZNF440 WASHC3 GAL3ST1 H1-2 SERINC5 VSIG1 TNFAIP2 CDC42BPG ECH1 NCOA7 LLGL2 SUPT3H CRIP1 TMEM205 TSLIG3C ABCD1 CFAP36 RPA3 PCCB MAP10 VPS33B IFT140 NDUFC1 DEPP1 THYN1 KCNMB4 PNPLA2 CHCHD6 GAMT ABHD14A-ACY1 RPL9 DOK3 GRTP1 TAF10 ALKBH6 NPRL2 ANKRD50 IFT27 TSSK2 AP4M1 NUCB2 FRMD6 ATP5F1D MTHFR KBTBD8 HHIPL2 ESD RPS29 FOXO3B KRT86 NDRG2 NABP1 PRPF40B MAP4K2 SYTL1 NUP107 RPL38 ZBTB40 MSI2 RPS15A AARS1 NAE1 ZNF407 FAM222A RPL35A C1RL SMPD3 OMA1 FADS2 ZNF594 SERPING1 BCL7C ENC1 PDIA5 WDR33 HS1BP3 HMGA2 RASA2 ENDOV DYNLT2B FOXO3 PTPN6 MRPL47 ZBTB26 COXFA4L3 NR5A2 HES7 NPM3 ITGA2 NFASC VAMP1 SIGIRR FDXR SPAG4 CRISPLD1 MT1F GNRH1 FICD ARHGEF16 NDUFA11 TRPT1 JRK SH3YL1 CBLC PXK MMP15 TMEM63B BCAM MRC2 TMEM41B ARMCX4 FAM162A C1R TMEM160 TECPR1 RPL37A MMAB SRSF1 RPS19 CD9 EXOG NDUFB2 POLD1 SEC61G ZRSR2 DRAP1 GPCPD1 ADGRB2 ZP3 RYR1 HOOK2 PAFAH1B2 IMMP2L ASPSCR1 LMF1 ARHGAP8 RAD51B CACNA2D2 SYTL2 ZNG1B CBS TFRC ZC4H2 CRELD1 MFF PBXIP1 IMPA2 UBC BDH2 OSGEPL1 RCBTB2 ITGA7 CDH3 SDC2 LOC728743 OPLAH GLB1L ERCC2 SPRN RACK1 DHRS12 SYT13 ATP2A3 UBXN11 ZNF417 PTGER2 SLC43A1 LRSAM1 FDPS VPS28 PRDM13 TSLIG1 EFCAB13 GRAMD2A OSBPL5 CCDC85B BIK TUBA1C ALKBH7 RPGR TMEM8B CLCN4 INSIG1 GNG7 PCIF1 WDR27 SNX2 PSME1 AAAS FN3K PTK2B FAM234A ATP5F1E SHISA9 PPFIA3 ANKRD29 MAGIX PCSK4 EIF3M BTBD6 NICOL1 MXD3 ZNF780A APLP1 RPL12 NTPCR PACSIN1 CNOT9 ANK2 CRELD2 GAPDHS NPM1 SEMA3F ACSM3 TNFRSF9 NBPF9 ZDHHC1 MTMR11 ABCA2 MED25 GSTK1 WASHC1 HIBCH USP4 TEX15 FADS3 ESM1 CD274 GDAP1 SIX2 SOX9 MOSPD3 HACL2 EML2 HEXD PHGDH HNRNPU GDPD1 AQP3 SLC60A1 SERTAD4 PDCD5 MACROD2 FAM86B1 RPS6KB2 GNB3 ACADS KLHDC2 NBPF15 EMC2 MTRES1 ENDOG EIF2D ZCWPW2 SUGT1 IFITM10 DDX43 ZC3H6 STX4 STX8 NAAA FBLN1 BHLHE40 SLC7A2 AP1S2 TFCP2L1 ZNF121 FGD3 TYMP UGCG ZNF587 ETFA KANSL1 AKT3 DMPK HDAC5 CLASRP CERCAM BCL2A1 PRKCSH TMEM45B ASS1 CSTF3 CDKL2 COX17 TKTL1 RABAC1 CST6 SPIN2B LTBP3 CLDN7 AS3MT DUT BCL3 POLE2 IL6 GPR108 CCDC125 PCYOX1L POM121C PTPRH MATN2 WDR83 CHPT1 DECR1 NR1H3 ABCA7 PXMP4 GBP2 ICOSLG MRPS25 ANXA4 SON PIGW SDHB ALG5 CEP70 LACTB2 DUSP7 SNURF ANXA6 TNFRSF10C GSN ALPK1 XRCC1 PLD3 BABAM2 FRY STIMATE-MUSTN1 FHIP1A FCGRT PET100 GPRIN2 NAT14 CPE NUCB1 KRABD2 MAGOH GTF2H2C_2 FERMT1 ITFG1 OXTR GHDC SRPX VSIR SEMA6B TBC1D17 ZEB1 RFTN1 PPARGC1B ZNF112 GFM2 TEX9 UROS ASL SLC6A3 PMF1-BGLAP RMC1 RBX1 CCDC9B FKBP10 ADAMTSL4 SELENOP EIF5A ANKRD13D SH2B2 POMGNT1 MSMO1 NOG MACROD1 FGF5 PLEKHM1 TMEM258 FUZ BORCS8-MEF2B GUK1 PSMA1 TAGLN ARRDC3 PPP1R7 ADAM23 TRAP1 CYBA MIPEP VWA5A LRMDA IFT25 RPL31 CREB3L4 SCNN1A POGLUT2 XRCC2 RCN3 LRTOMT SPC24 PRR5-ARHGAP8 KIAA1549L P4HTM RNASE4 ING4 SERPINB7 CCNA1 TM7SF2 EFEMP2 CLDN4 ACSF2 HCN2 FUCA1 MCMDC2 DNAJC17 GCAT CCN5 B4GALNT4 LCMT1 P2RX4 TRIM9 CXCL16 CHORDC1 LMTK3 CEBPD ADAM15 FLNC FBXO36 TLR2 MSI1 CAMK1 CATSPER1 SLC33A2 AGAP6 AKR1C3 YPEL3 TMEM158 CRYZL1 ASB16 ALDH4A1 ANO9 PLA2G6 TECR RAB11FIP4 RNF34 C6orf141 RPS26 CARS1 ERI2 UNC93B1 MITD1 OASL EIF3CL TOP6BL FA2H SLC25A42 BBS9 EIF3C CTSF KCTD7 FGFR4 STAG3 RPL36A CTU2 PLAAT4 PDLIM2 ABHD16B HECTD2 BKGD CYS1 RPLP2 CHMP5 KLC4 LRRC45 MVD SCARF1 SPATA13 PMEPA1 ST14 LOXL2 GSTM1 GDF1 TXN GALT FRG1 ALG10 DHRS4L2 KTN1 RPS8 SYT12 DTX4 MIA2 IER5L COX7C ZNF850 SLC37A1 DEPDC4 ICAM5 GOLGA8B DEPTOR VAV1 TSPYL4 GDF11 CYFIP2 TBCE SLC16A5 SDHAF4 ELMO3 CECR2 NAPSA SPNS2 NOXA1 SLC39A11 EPHA4 FAH METTL26 HSF4 MICA METTL5 ZNF396 ABCG2 AASS BMPER HID1 PCCA RPL37 NAV3 PLPPR3 PDCD4 ARHGEF25 ITGB3BP PTHLH RPL3 PLEKHH3 HMGN5 NEDD8-MDP1 DDX60 FAF1 MGST2 DNAAF4 WDR54 TCN2 IFT88 SCFD1 ULK2 GDPGP1 KREMEN2 PPP1R11 LIG1 NFE2 AMN1 RTN2 ZNF600 HUS1 LAMP3 EPHB2 PTH1R HSPA8 MAGED1 SHISA7 PIBF1 CRIP2 ULK4 SERPINI1 NOTCH3 NUDT17 LEPR TRMT9B CHIC2 PIM3 RARS2 PPP1R3E ATAD3B KIFAP3 IFI27L1 ZNF385C UPK3B PHYHD1 SCPEP1 NR4A1 MRPL13 ZNF467 PDE9A LOX PLCD1 TBX6 SNRPF FIBP COX5B MRPL39 PFKL RAB26 FRA10AC1 AIG1 SHLD2 MT1X HSD17B4 SDR16C5 TUBB1 ZNF185 ATP8B3 LTBP4 CYP4F11 KCNK15 MYZAP MAN2B1 RHOV MAP2K5 CLIC3 WDR18 ELF3 HMG20B GKN2 SEMA3B CERS4 TNFAIP3 TLR5 APOL1 SLC37A2 PHYHIP EPHX2 LHPP EGF IL33R GDPD5 BRSK1 ADA PLPP4 CTSH ACY1 TMEM161A TLE2 NAPRT CNTN1 DOCK6 SEMA3A EML3 OCEL1 EXOSC8 RNF181 MOB3C ZCRB1 PAAF1 RUVBL2 BTC SLC67A1 TMC6 G0S2 CDK7 ZNF267 NBPF14 TRAPPC9 TMEM120A PNPLA6 DQX1 AIFM3 REEP6 GSAP SIPA1 SIDT2 SUGCT DHRS3 ABCD3 ABL2 RPL11 MLXIPL PEMT TUBB2A LTA4H TCTN1 AUH C1QL1 F13A1 B9D1 ZNF514 VWA1 SLC27A2 CCDC152 GPX4 ABRAXAS1 THBS3 OOEP NSMCE4A GMDS ZNF443 SRGAP3 GJA1 ABCA5 PEA15 THOC6 GLS2 ABHD1 HBEGF IFT74 UGGT2 GRAMD1A MSLN PTGDR2 ZNF860 HCFC1R1 ANXA1 MKNK2 TMEM212 EXOSC9 TCEA2 COG6 PHLPP2 ATF5 NOP53 NEFM BCKDHA USH1C CDKN1A RRAS ANKRA2 KCNN1 GRB7 IFT52 TCP11L2 GOLGA8A NDUFA1 ADSS1 DNAH17 GALE MRPL4 NDUFA13 TNS2 ANXA3 LGALS3 IFI30 YY2 VPS35L MMP1 LMBRD1 PTP4A3 MYB TCIRG1 ALDH7A1 JMJD8 MPND SNRPN C1QL4 PPA2 NT5M BBS5 KRTCAP3 SUCLG2 QPCTL IMMP1L CRMP1 CKLF COX5A TMEM256 DOCK11 GAA TBL3 MXD1 PC PXDN SSR4 AOC2 CCZ1 IGFBP6 P4HA3 ACBD4 SRI SSBP4 NSMCE1 EIF3K PIR HOXB6 GRAPL SLC44A3 B3GALT5 CFAP44 RPS7 RBIS BMP1 SMIM14
